Paper: PMC6368898
Source: Rummagene, which extracts columns of genes from supplementary tables. Genes are given as human symbols even where the study used another organism, and not in the table's order.

Column: v1.xml-Table_2-Gene_Symbol
Genes (5): RGMA KCNC1 CNIH3 APBB2 KCNG2
